Paper: PMC8509894 (part 2 of 2)
Gene lists read by software from the paper's tables and supplementary files (Rummagene). Names were converted to human gene symbols, whatever the organism studied; row order is not kept.

Column: pgen.1009493.s005.txt--ensg
Caption: N-SNPs potentially introgressed in sub-Saharan African populations, 7 of which showed allele-specific regulatory function (**S5 Table**)  N-eQTLs.For each of the N-SNPs filtered out due to it being polymorphic in Africans, we annotated the gene it regulates in GTEx, whether that gene is differentially expressed in Moyerbrailean et al [30], and if the SNP was validated by BiT-STARR-seq. Columns 1–43 are: 1) Chromosome; 2) Position; 3) rsID; 4) GTEx SNP ID. "NA" indicates the SNP is not an eQTL in GTEx; 5) Modern human allele; 6) Neanderthal allele; 7) Global allele frequency, 8) Ensembl gene id, 9) Gene symbol, 10–41) Treatments from Moyerbrailean et al [30]. "1" indicates the gene is differentially expressed in that condition in at least one cell type, 42) "1" indicates the gene is not differentially expressed in response to any treatment 43) BiT-STARR-seq results. NA indicates SNP was not tested, 0 indicates it was not validated, and 1 indicates validation.(TXT)  Click here for additional data file
Genes (805): KLF15, CSK, SLC35A5, NEU4, JKAMP, LRRC4, UBE2H, ERVH48-1, CDH23, CLEC12B, STON1, EEF1AKMT2, AIFM2, PHLPP1, TFG, ZNF33A, QRFPR, DNAJC21, ZNF660, PPA2, PWP1, GLRA1, MUC15, EIF2AK2, PRDM8, GLRB, GYPC, OTUD3, WNT4, CLPB, GJB6, CLYBL, LIPA, IL7, HIF3A, UGCG, FBXO15, RHOBTB1, PEPD, ZMIZ2, PAM, RASL11A, CCDC32, SDSL, LMBRD2, WDR4, CNTN1, EFCAB13, GAL3ST2, MYG1, IVD, ACAD9, CHRM2, NLRC3, KRT5, PGAP6, MFHAS1, CTPS1, CCDC6, GALT, GOLGA6C, MICOS13, FAM240C, AMACR, ARL8B, TPCN2, ANKRD27, ZNF84, RARS1, SLCO4C1, ERAP2, SLC60A2, TRIM40, DEF8, IFT38, TRIP13, NCS1, RAPGEF3, COA1, PDIA2, CPNE7, CCDC188, SLC9D1, DUSP22, PALS2, RGS11, ZSCAN2, DNPH1, TMEM63B, NIPSNAP2, NEDD4L, ST6GAL1, SLC24A4, ATOH7, PTPRB, ADCK1, PNPLA3, TMEM108, KDR, PGR, CA12, IFT52, MMUT, PPP1R37, NKPD1, BID, ROR2, UIMC1, PPIA, DLG2, ENTPD5, NOTCH1, FNDC5, ULK3, SNAPC1, C2CD5, RGS6, TOP3B, CPNE2, NAA60, SLFN11, KRT85, SLC1A7, REV3L, INTS12, AP5Z1, GUCA1B, PXMP2, AADAT, HEBP2, S100PBP, POMT2, PKIA, BCHE, CUL7, BMP7, NOM1, RALBP1, NMUR2, GSDME, GPHN, ZC2HC1A, SGPL1, MEGF6, HS3ST3A1, MGMT, MTG1, GRID1, ENDOU, ITPR3, NTMT1, CENPQ, RNF183, TGFBRAP1, ACP3, ESPL1, EEF1E1, ACCS, IP6K3, RCAN1, DGCR8, SUCLG1, RBM44, TUBB3, PPP1CB, MYO1G, SRRT, DRC4, FAM177A1, POLM, TRERF1, PBLD, NUDT2, A3GALT2, SYNPO2, AMPD3, RNASE4, NFATC1, THBS2, FAM120AOS, MTHFSD, TLR1, GPN3, CCDC9B, KCTD10, EIF2S1, GNG10, CYP2J2, SCAMP2, MTIF3, MYO1H, ATP2A2, GCK, RASSF9, WDR31, C1orf53, PCP4L1, GRIP1, ZDHHC11B, PDZD2, MAP3K6, STAM, C11orf16, PNKP, MTFR1, GSDMB, KBTBD11, SPATA31F1, KAT2B, SEMA5A, SLC16A12, RBP7, GLCCI1, ZNF641, PIM3, BLVRA, KNSTRN, KCNQ2, LEMD2, RAD21L1, EEPD1, SLC7A9, FBXL3, SNPH, PDCD1, DISP2, PTHLH, IQCE, HPS3, ATP6V1E1, DDR1, DNAH14, ST8SIA1, SNRPB2, PRDM5, GSTZ1, FMO3, LNPEP, EIF4G3, NOP10, SLC18B1, SLC7A2, TRPC6, SLC71A2, APTX, SNX18, HLTF, ZNF598, CKS2, BTF3, KIF26A, FASTKD4, NACAD, RNH1, RAB5A, GATA3, HDHD2, NDUFAF7, AKR1E2, HOMER2, ST8SIA6, ATP5MC2, ACBD6, UMAD1, CNOT2, ZBTB9, PDE8A, CCDC88C, SELE, TRIM31, TOR1AIP2, POU2AF2, AMIGO2, ZNF483, TMEM200A, VPS9D1, DAAM1, MT1H, H1-3, ZNF362, RTCB, ERCC8, DDRGK1, LIN52, HAL, MED21, RTP3, TCFL5, CRACDL, RPH3AL, SHOC1, GAD1, IMPDH1, TLR6, GSAP, NTN4, SLC9A3, RMDN1, TCF25, SSRP1, PTGES, TLR10, PLXDC2, SOS2, DHRS7C, VOPP1, PDGFC, DOK3, SEMA4D, APAF1, STK17A, NMB, RGS10, CERS3, ANKLE2, HSPG2, C10orf143, CNDP2, MRPL2, CPNE5, RELCH, KRT6C, PSPH, MPZ, PLB1, RFLNB, EPDR1, HSD17B14, SLC22A7, ISLR, LALBA, ADAMTS13, DCAF13, TNFRSF11A, CYP2C8, PJA2, ANO9, GFER, PRRX1, KIF16B, TTF1, TMED8, RABL3, GPR12, LRRC56, LNX2, LPAR1, TDO2, MPI, POLR1A, FIRRM, CCDC50, PTGR1, NDUFAF2, RGS3, MUSK, STX2, RPAP3, MT1G, NUPR2, POLE3, KLHL42, ALG12, LMBR1, DAPL1, PPP1R18, TSPAN9, LRRC27, ZNF248, KLHL25, VWA3B, MNX1, NPC1L1, FAAP24, PVR, THSD7A, DNALI1, JAG1, APLNR, CBR3, ITGB6, ABHD16B, GATB, RAD9B, PTDSS2, SLIRP, YKT6, BEND6, SLC49A4, SEMA7A, RBM19, SLC12A8, VPS53, MSR1, HACD1, LSG1, SURF6, C1orf115, FAM161B, INCENP, NKAIN4, SUPV3L1, RYR3, TRMT9B, SLC37A1, PDCD6, VARS2, OR14J1, SCYL3, CCDC127, GALNT13, TRMT2A, GORAB, NUDT19, GMDS, MED15, FAR2, DNASE1, PDCD5, WDSUB1, CCR1, PTPDC1, PPIL1, TRAF3IP2, CLEC4F, ZFP57, PSORS1C1, WWC1, RAD51, ALPK3, VWA7, KIFAP3, P2RX4, ARID3B, USP47, OXCT2, MMP16, MGAT4C, HRAS, RPP25L, ASB8, STRA6, TAF8, ISM2, SURF2, PI16, LZTS3, JAKMIP2, PTPN14, GASK1B, RIMBP2, EIF3D, FAM120A, CCDC91, PRLR, PRORP, CCND3, SLC6A11, PTPN1, MON1B, TRAPPC6A, LYPD6B, SERPINA5, POLD2, KRT1, LTBP1, AMDHD1, HMGN4, AXIN1, OGFRL1, COL19A1, CDH15, POLR1D, WWOX, ZBED4, HSPBAP1, PLA2G5, KRT76, TRIM62, RUFY2, ZNF268, SLC25A16, SNX24, DEFA3, METTL14, FRS2, ZNF605, MVK, PFKM, TWSG1, GK5, DCTD, UBAC1, RGS7, BEST3, SAR1A, CAMK2D, SELENOM, ZNF500, SLC25A3, CUTA, TUNAR, UNC45A, DNAJC13, ABO, DDX60L, TMEM54, LIPI, RTKN2, EFHB, HIVEP3, EID3, UNG, CALHM6, PLEKHG1, AKR1C3, HSP90AB1, ARMC1, GSTCD, OR51E2, NRG1, CHD3, C6orf89, DST, CTRB1, RAMAC, WSB2, SPTLC2, SPNS3, TMEM63C, COL5A1, FAM114A1, SLC4A11, UMODL1, CDK10, MLEC, GPC1, PLEKHG4B, YWHAH, GOLGA3, PPP1R21, GHR, ARHGAP42, HDDC3, NDUFS5, TULP2, RXYLT1, WDR73, NPNT, PRDM15, INPP5F, CLCN6, TDRD3, TOR1A, UQCC2, ZDHHC11, GOLGA6L4, METTL18, MVB12B, GLTP, MANSC4, RITA1, TULP1, MYH14, SECISBP2, ADAMTS18, MEAF6, RET, LBR, ITPR2, UBE2R2, APRT, FGD4, FBLL1, SNW1, DBNDD1, MAP3K12, FSTL5, BIRC7, NHSL3, RECQL, RPS7, ZDHHC2, SGK1, YARS1, HLA-G, TSPAN2, GUCA1A, GTF2A1L, PXDN, PPA1, PTGR2, TM7SF3, ADGRD1, GEMIN7, NELL2, PABPC4, LRRN1, FHL2, LTA4H, PTPRR, CRELD2, TMEM229B, CEP89, TMEM235, HDAC7, CTDP1, STKLD1, BAHD1, FOLR3, MSH6, PLBD2, MT4, PHRF1, TIPRL, COL13A1, ATF7, ATP6V1C1, ESRRB, KCTD1, BLOC1S3, GPD1L, DTX1, DCBLD1, HLA-A, MYOZ3, FMO2, ARHGAP45, USP20, NBEA, LRRFIP1, SEC24D, REXO4, COQ6, SMU1, ERCC6L2, RPL36, BCL2L14, ADAMTSL3, GNPDA1, DISP1, FANCA, TMEM117, TXN2, PCED1B, ISLR2, ZNF276, SPIRE2, RCCD1, ADPRHL1, RAB11FIP2, PSORS1C2, SYT13, ZNF10, LRRC55, IER3, OR2H2, MYBBP1A, SCMH1, ALDH6A1, OLFML1, TMEM144, NBEAL2, RABGEF1, DRC10, NPHP3, C9orf43, HIBADH, ZNF169, RBM11, YEATS4, TDRD12, P2RX3, CHMP1A, PLPP2, COL20A1, HAX1, CAST, SKAP1, PTN, MRPS10, CEP170B, FAM184A, DNAAF9, AZIN1, AKIP1, AKAP13, TMEM51, RAB3GAP2, KCNG2, ORMDL3, NRAS, TJAP1, POU5F1, CDC26, ZDHHC8, ANAPC5, SLC48A1, PXN, TDG, ACOT2, TMEM106C, PRSS12, BAK1, BMP8A, PLEKHA4, PAQR8, C1orf87, SLC8B1, MYBPH, DNA2, AMZ1, RASAL1, PGAP2, MACF1, CCR5, GJA1, CHFR, AHNAK2, SNRPF, BRD9, ATP5MJ, FAP, RGS5, AKIRIN1, CNTFR, ARHGDIG, GSDMA, BSPRY, TAPBP, PIBF1, MFAP3L, PRDM4, SLC25A32, HKDC1, L3HYPDH, WWP1, HPCAL4, PFKP, ZNF318, CPSF2, NBPF3, ALK, IL11RA, TRAP1, WNK2, CNNM3, QSER1, ERAP1, NT5DC3, TRAF6, CLN5, SLC8A3, TMEM60, GTF3A, ZNF25, SYNGR3, ZNF713, RPS18, CCM2, PDE7A, HLCS, NCOA3, ATP6V1E2, VPS4B, GJA3, RIMS2, FUBP3, SCAMP5, GALNS, CLEC3A, MC1R, AZIN2, SLC22A31, CXCR6, CRCP, FCHSD1, FLOT1, RNF20, FYCO1, MYOF, CNOT7, SCP2, ALS2CL, AMPH, PSMA6, GARIN1A, SPX, FZD6, ACP6, VGLL2, TOR1B, SNCG, POU2AF3, LDHB, EIF4EBP2, GLDC, ARHGEF16, DPYSL2, RALB, PIGN, RAB3C, NUDCD3, BCL2L13, KLC4

Column: pgen.1009493.s005.txt--g_id
Genes (367): KLC4, KDR, CTDP1, CRCP, ITGB6, MANSC4, ZNF500, DRC10, DAAM1, CLPB, ATP5MJ, SLC24A4, ACP3, KLHL42, FANCA, PPA2, PIM3, AIFM2, RTKN2, WWC1, LIPI, TRPC6, TOR1B, PRDM15, MYBPH, FRS2, GSDMB, PRSS12, HSPG2, SHOC1, RPP25L, GOLGA6L9, CAMK2D, FIRRM, SELE, MYOF, FAM120A, ATP6V1E2, TRAP1, GFER, FAP, GSDMA, EPDR1, ULK3, SCYL3, KBTBD11, AHNAK2, ERCC6L2, TXN2, RBM44, ISLR, CPNE2, CHMP1A, EID3, ADAMTS13, TJAP1, CBR3, GJA3, LIN52, IL11RA, SNRPF, SEMA4D, SYNGR3, DTX1, RASSF9, EIF2AK2, RYR3, ADAMTS18, NLRC3, ORMDL3, CCDC32, ZNF713, CCR5, COQ6, OTUD3, AMPH, GPC1, SLC12A8, TOP3B, ST6GAL1, AKIP1, LIPA, CRELD2, NOM1, ZBED4, RTCB, PRICKLE4, RABL3, MED21, TRMT9B, AMDHD1, FCGR2C, RPL36, CAST, GK5, JKAMP, ISLR2, NT5DC3, EEF1AKMT2, DNASE1, TRAF3IP2, WNK2, TSPAN9, VPS53, TM7SF3, TRERF1, DEF8, MFHAS1, C2CD5, RCCD1, KIFAP3, RALB, LBR, SLC60A2, COL13A1, TMEM106C, ERVH48-1, DOK3, RNH1, TMEM63C, MEGF6, UNG, MYO1H, VPS9D1, RITA1, POLM, RBP7, MVB12B, C1orf115, DNAH14, PTGR1, AADAT, EIF3D, INCENP, ZDHHC11B, OGFRL1, APAF1, CA12, GATA3, CEP170B, PHRF1, POLR1D, SPX, ANO9, ERAP2, GRIP1, SCMH1, RASL11A, RNASE4, METTL18, NBEA, ENTPD5, CCDC88C, ERAP1, METTL14, LMBR1, STRA6, PIBF1, UMAD1, GSTCD, NEDD4L, AKAP13, HOMER2, PRDM8, LZTS3, TMEM117, PTHLH, RAB11FIP2, MFAP3L, ALG12, TOR1A, CLN5, MYBBP1A, GTF2A1L, NPHP3, KCTD10, BRD9, FAM120AOS, NTN4, ROR2, MSH6, CLEC12B, ZNF598, COA1, WWP1, FAM161B, CCDC50, NUPR2, DISP1, NUDT2, CNTFR, ANKLE2, NBPF3, RGS7, WWOX, GTF3A, MRPL2, MICOS13, CPNE7, WDR4, DNPH1, APRT, ESPL1, SLC25A3, P2RX4, STON1, RECQL, GMDS, MYG1, EIF2S1, RBM19, GLRB, TRAF6, CNTN1, SSRP1, RAPGEF3, ARID3B, KLHL23, CNDP2, CTPS1, COL20A1, HDDC3, BIRC7, CUL7, BTF3, RHOBTB1, CCDC91, GALNS, MEAF6, ZNF483, MSR1, GNG10, PPP1R21, KIF16B, SECISBP2, IFT38, PHLPP1, HRAS, SLC9A3, PAQR8, PRSS50, QSER1, RNF20, GATB, PLEKHG1, GHR, ST8SIA1, C10orf143, UNC45A, DDX60L, ALDH6A1, ZNF318, RASAL1, DBNDD1, GRIFIN, PTPRR, SUCLG1, ARHGAP42, PRDM5, CPSF2, ARHGEF16, JAG1, SLC7A9, PSPH, GAD1, SNX18, NIPSNAP2, REV3L, SLC9D1, DNAJC21, HEBP2, RAMAC, THSD7A, RMDN1, WSB2, DCBLD1, MGMT, CYP2J2, TCF25, RAB3GAP2, PKIA, CLCN6, CDK10, NDUFAF7, HIF3A, DNALI1, FBXO15, FCHSD1, FOLR3, POLR1A, GSAP, UBE2H, GJA1, TDRD3, FAM184A, USP20, RPH3AL, CEP89, LRRC56, MTIF3, TSPAN2, FGD4, MTHFSD, GALT, PTDSS2, SPATA31F1, TFG, PLB1, NKAIN4, BCHE, PTPRB, CCR1, ALS2CL, ZNF276, POLD2, TULP1, LTA4H, P2RX3, LNX2, FYCO1, SEC24D, PDCD5, MC1R, YEATS4, PGR, RFLNB, PTGR2, BLVRA, C11orf16, CXCR6, LRRFIP1, NRAS, FSTL5, HAL, UBE2R2, ZDHHC11, ACOT2, MTFR1, L3HYPDH, HPCAL4, MLEC, WNT4, SPIRE2, TMEM63B, CNOT7, NBEAL2, VWA3B, TDG, ZFP57, RTP3, TRIP13, SLC4A11, ZDHHC2, SLCO4C1, SNAPC1, STK17A, NELL2, PGAP2, MVK, TUBB3, ADPRHL1, OXCT2, PXDN, HIVEP3, FAAP24, ATP5MC2, IVD
